Paper: PMC12132226 (part 6 of 10)
Gene lists read by software from the paper's tables and supplementary files (Rummagene). Names were converted to human gene symbols, whatever the organism studied; row order is not kept.

Column: media-1.xlsx-Cl_3_1-symbol
Genes (2354): A1CF, A2ML1, AAMDC, AARS1, AARS2, ABAT, ABCA1, ABCB10, ABCB4, ABCC1, ABCC2, ABCE1, ABCF3, ABCG2, ABHD11, ABHD18, ABI2, ABLIM1, ABR, ACAA2, ACAD9, ACADL, ACADVL, ACAP2, ACAT1, ACE, ACER3, ACLY, ACOT13, ACSBG2, ACSL3, ACSL4, ACSS1, ACSS2, ACSS3, ACTB, ACTG1, ACTN1, ACTR10, ACTR1A, ACTR2, ACTR3, ADA, ADAM10, ADAM23, ADAP1, ADARB2, ADD1, ADGRL3, ADH5, ADSL, AFDN, AFG1L, AFG3L2, AGAP1, AGAP3, AGBL2, AGO1, AGO2, AGO3, AGPAT3, AGPAT4, AGPAT5, AGPS, AHCY, AHCYL2, AIFM1, AIP, AK1, AK2, AK3, AK5, AK7, AK9, AKAP17A, AKIRIN1, ALDH2, ALDH3B1, ALDH6A1, ALDH7A1, ALG1, ALG11, ALKBH3, ALKBH4, ALPG, AMT, ANAPC2, ANAPC4, ANK2, ANK3, ANKDD1B, ANKRD17, ANKRD44, ANO1, ANO7, ANOS1, AP1G1, AP1M1, AP1S2, AP2A2, AP2M1, AP2S1, AP3B2, AP3D1, APAF1, APBA1, APEH, API5, APMAP, APP, AQP4, AQR, ARAP2, ARCN1, ARF1, ARF5, ARF6, ARFGAP2, ARFGEF2, ARHGAP15, ARHGAP17, ARHGAP21, ARHGAP44, ARHGAP8, ARHGDIA, ARHGEF10, ARID2, ARIH2, ARL14EP, ARL16, ARL8B, ARPC1A, ARPC2, ARPC3, ARPC4, ARPC5L, ARPP19, ASAH2, ASF1B, ASH1L, ASL, ASNSD1, ASPSCR1, ATAD2B, ATAD3B, ATG3, ATIC, ATP10A, ATP10B, ATP11B, ATP1A1, ATP2B3, ATP5F1A, ATP5F1B, ATP5F1D, ATP5MC2, ATP5MG, ATP5PO, ATP6V0B, ATP6V0C, ATP6V1A, ATP6V1B2, ATP6V1C1, ATP6V1D, ATP6V1E1, ATP6V1G2, ATP8A1, ATP9B, ATPAF2, B3GLCT, BAK1, BANF1, BAP1, BAZ1B, BBOF1, BBS2, BBS7, BCAS2, BCKDHB, BCKDK, BCL2L1, BCL7A, BEST2, BEST3, BHMT, BIRC6, BKGD, BLM, BLTP2, BLTP3B, BMS1, BOP1, BPTF, BRAP, BRD3, BRD4, BRD7, BRF1, BRK1, BROX, BRPF1, BRSK2, BSDC1, BSG, BTAF1, BTBD10, BTF3, BTRC, BUB3, BUD31, C1QTNF3, C1orf50, C5orf22, CA13, CA7, CABIN1, CACNA1H, CACNA2D2, CACNA2D3, CACNB1, CACTIN, CACYBP, CAD, CADPS, CALB2, CALM2, CALML5, CALR, CALU, CAMK2D, CAMK4, CAMSAP2, CAND1, CANX, CAP1, CAPN3, CAPN5, CAPN9, CAPRIN1, CAPSL, CAPZA2, CAPZB, CARHSP1, CARM1, CASD1, CASK, CASP3, CASP6, CASP7, CASP8, CASZ1, CAT, CATIP, CAV1, CAV3, CBFB, CBL, CBR1, CBS, CBX1, CBX3, CC2D1A, CC2D2A, CCAR1, CCDC124, CCDC146, CCDC170, CCDC191, CCDC25, CCDC33, CCDC39, CCDC40, CCDC47, CCDC57, CCDC63, CCDC81, CCDC88A, CCDC93, CCNG2, CCNK, CCNL1, CCNQ, CCNT2, CCNY, CCT2, CCT4, CCT5, CCT6A, CCT7, CD151, CD63, CD9, CDC14A, CDC16, CDC23, CDC37, CDC42, CDC42BPA, CDC50A, CDC5L, CDIP1, CDIPT, CDK1, CDK11B, CDK12, CDK18, CDK2AP2, CDK5RAP3, CDKL1, CDV3, CEBPZ, CELA1, CELF2, CELF5, CELSR1, CEP131, CEP135, CEP162, CEP290, CEP43, CEP83, CEP89, CERS2, CETN1, CFAP100, CFAP107, CFAP157, CFAP206, CFAP210, CFAP251, CFAP298, CFAP43, CFAP44, CFAP45, CFAP52, CFAP53, CFAP54, CFAP57, CFAP58, CFAP70, CFAP91, CFDP1, CFL1, CHAC1, CHAT, CHCHD7, CHD2, CHD4, CHD6, CHD9, CHDH, CHERP, CHL1, CHMP1A, CHMP1B, CHMP2A, CHMP3, CHMP4A, CHMP5, CHMP6, CHN2, CHORDC1, CHP1, CHRNA4, CIAO2B, CIAPIN1, CIMAP1A, CIMIP5, CISD2, CKAP5, CLASRP, CLCA1, CLCA4, CLIC4, CLINT1, CLIP1, CLK2, CLK4, CLPTM1, CLPX, CLSTN1, CLSTN2, CLTA, CLTC, CLUH, CMC1, CNBP, CNIH1, CNKSR3, CNNM2, CNOT1, CNOT4, CNOT6, CNOT7, CNPY3, CNTN2, CNTNAP2, CNTRL, COA4, COA6, COASY, COG1, COG4, COG5, COL11A1, COL11A2, COL1A2, COL24A1, COL4A1, COL5A2, COLGALT2, COMMD7, COPA, COPB1, COPB2, COPE, COPG2, COPS2, COPS3, COPS6, COPS7B, COPZ1, COQ2, COQ5, COQ6, CORO1B, CORO1C, COTL1, COX4I2, COX5A, CPD, CPE, CPNE5, CPOX, CPPED1, CPS1, CPSF3, CPT1B, CREB3L1, CREBBP, CRIPT, CRKL, CROCC, CRYL1, CRYZ, CS, CSDE1, CSK, CSNK1A1, CSNK2A1, CSNK2B, CSTF2, CSTF3, CTNNB1, CTNNBL1, CTPS1, CTR9, CTSA, CTSB, CTSC, CTSD, CTSF, CTSV, CTTN, CUBN, CUL1, CUL2, CUL3, CUL4A, CUX1, CWC15, CWF19L2, CXXC1, CXorf58, CYB5A, CYB5D1, CYB5R3, CYC1, CYCS, CYFIP2, CYLD, CYRIB, CYTH1, DAB2IP, DAD1, DAGLB, DAO, DAPK1, DAXX, DAZAP1, DBI, DBNL, DCC, DCDC2, DCP1A, DCTN1, DCTN3, DCXR, DDAH1, DDB1, DDI2, DDOST, DDR2, DDRGK1, DDX1, DDX17, DDX21, DDX23, DDX24, DDX39B, DDX3X, DDX4, DDX41, DDX42, DDX46, DDX5, DDX6, DENND5B, DESI2, DGCR8, DGKQ, DHODH, DHRS12, DHTKD1, DHX15, DHX38, DHX58, DHX8, DHX9, DICER1, DIMT1, DIP2A, DIP2C, DIS3L, DISP1, DKC1, DLAT, DLC1, DLD, DLG2, DMAC2, DMD, DMXL1, DNA2, DNAAF3, DNAAF4, DNAH1, DNAH10, DNAH17, DNAH3, DNAH5, DNAH6, DNAH7, DNAH9, DNAI1, DNAJA1, DNAJA3, DNAJA4, DNAJB1, DNAJB11, DNAJB7, DNAJB8, DNAJB9, DNAJC1, DNAJC11, DNAJC2, DNAJC24, DNAJC25, DNAJC3, DNAJC7, DNAJC8, DNALI1, DNLZ, DNM1, DNM1L, DNM3, DOC2B, DOCK1, DOCK3, DOCK9, DOHH, DOT1L, DPH7, DPM1, DPP3, DPP6, DPP7, DPYD, DPYSL2, DPYSL3, DPYSL5, DRC1, DRC10, DRC11, DRC2, DRC4, DRC7, DRG2, DSCAM, DST, DSTYK, DTNA, DTYMK, DUS1L, DUS2, DUSP10, DUSP15, DVL2, DYM, DYNC1H1, DYNC1I1, DYNC2H1, DYNLL1, DYNLRB2, DYNLT1, DYNLT2B, DYNLT4, DYRK1A, DYSF, E2F4, ECE2, ECI2, EDC4, EDF1, EEF1A1, EEF1B2, EEF1G, EEF2K, EEFSEC, EFCAB5, EFHC1, EFHD1, EFR3B, EFTUD2, EGFLAM, EGR1, EHD4, EIF1AX, EIF1B, EIF2AK3, EIF2S2, EIF2S3, EIF3A, EIF3B, EIF3C, EIF3D, EIF3E, EIF3F, EIF3H, EIF3I, EIF3K, EIF3L, EIF3M, EIF4A3, EIF4E1B, EIF4EBP3, EIF4G1, EIF4G2, EIF4G3, EIF4H, EIF5, EIF5A, EIF5AL1, EIF5B, ELAPOR2, ELMO2, ELOB, ELOC, ELOVL3, ELOVL4, EMC1, EMC10, EMC2, EMC3, EMC4, EMC7, EMG1, EML1, EML6, ENO1, ENPEP, ENPP4, ENPP5, ENPP6, ENTPD1, ENY2, EP300, EPB41, EPB41L2, EPB41L3, EPC1, EPHX4, EPN2, EPPIN, EPRS1, EPS15L1, ERBB4, ERC1, ERCC4, ERH, ERLEC1, ERLIN2, ERP29, ERP44, ESD, ETF1, ETFB, ETFDH, ETHE1, ETS1, EWSR1, EXD2, EXO1, EXOC1, EXOC2, EXOC3, EXOSC7, EXOSC8, EXT1, FAAH, FABP3, FABP7, FAF1, FAF2, FAH, FAM120B, FAM135A, FAM227B, FAM32A, FAN1, FARP2, FARS2, FAT1, FAU, FAXDC2, FBL, FBN2, FBXL2, FECH, FERMT2, FGD4, FGD6, FGFR1, FGFR1OP2, FGFR4, FHIP1A, FHL2, FITM2, FKBP15, FKBP1B, FKBP2, FKBP4, FKBP8, FLAD1, FLCN, FLII, FLOT1, FLOT2, FMNL2, FMO1, FMR1, FNBP1L, FNDC3A, FRG1, FRMD5, FRYL, FSCN1, FTCD, FTH1, FTSJ3, FUCA2, FUT8, FXR2, FYN, FZD4, FZR1, GABARAP, GABRG3, GALNTL6, GANAB, GAPDH, GAR1, GART, GATA4, GATM, GBA2, GBE1, GCC1, GCC2, GCLM, GCN1, GDI1, GET4, GFM1, GFPT2, GGACT, GGT1, GHITM, GK, GLG1, GLIPR1, GLIPR1L1, GLIPR2, GLRA2, GLRA3, GLRX5, GLT1D1, GLUD1, GLUL, GMFB, GMPPB, GNA13, GNAL, GNAO1, GNAQ, GNAS, GNB4, GNG12, GNG7, GORASP2, GOT1, GOT2, GPANK1, GPAT4, GPATCH1, GPATCH3, GPATCH4, GPC4, GPC5, GPC6, GPCPD1, GPD1, GPI, GPN1, GPR107, GPT2, GPX4, GRAMD1A, GRAMD1B, GRAP, GRIA1, GRIK2, GRIK3, GRIN1, GRIN3A, GRK6, GRM5, GRN, GRPEL1, GSK3B, GSPT1, GSR, GSTM4, GTF2A2, GTF2B, GTF2E1, GTF2F2, GTF3C3, GTF3C5, GTPBP1, GTPBP4, GYG1, GYG2, H2AC1, H2AC20, H3-3A, H4C1, HACD2, HACL2, HADHA, HAL, HCCS, HCN1, HDAC2, HDAC8, HDHD5, HDLBP, HEATR5B, HECTD1, HELZ, HELZ2, HERC2, HERPUD1, HEXB, HGD, HID1, HINT2, HIP1, HK2, HM13, HMBS, HMCN1, HMG20A, HMGB1, HMGB2, HNF4G, HNRNPA2B1, HNRNPD, HNRNPDL, HNRNPF, HNRNPL, HNRNPUL1, HPCAL1, HPGDS, HPRT1, HSBP1, HSD17B10, HSD17B12, HSDL2, HSF1, HSP90AA1, HSP90B1, HSPA4L, HSPA5, HSPA8, HSPA9, HSPD1, HSPE1, HSPG2, HTR1A, HTT, HUWE1, HYDIN, HYPK, IARS1, IDH1, IDH2, IFT140, IFT172, IFT74, IGFALS, IKBKE, ILK, ILKAP, IMP3, IMPA2, IMPACT, IMPDH1, INHBE, INO80, INPP5A, INPP5B, INPP5F, INSR, INTS3, INTS6L, IPMK, IPO5, IPO7, IQUB, ISCU, ISOC1, IST1, ITGA5, ITGB1, ITPR1, ITSN1, IVNS1ABP, IWS1, JADE1, JAG1, JAGN1, KARS1, KAT5, KATNA1, KCNAB2, KCNH7, KCNIP1, KCNMA1, KCNN2, KCTD21, KDELR2, KDM1A, KDM1B, KDM2B, KDM3A, KDM4A, KDM5D, KDM6A, KDM8, KEAP1, KHDRBS2, KHNYN, KHSRP, KIAA0513, KIF15, KIF17, KIF19, KIF1A, KIF1B, KIF26A, KIF27, KIF3A, KIF3B, KIF5B, KIFBP, KLC2, KLC4, KLHDC8A, KLKB1, KMT2C, KMT5A, KNDC1, KPNA4, KPTN, KRR1, KRTCAP2, KYAT3, L2HGDH, LAMA1, LAMB1, LAMC1, LAMTOR2, LANCL2, LARP1, LARP1B, LARS1, LASP1, LBR, LCMT2, LDAH, LDB1, LEMD3, LENG8, LEO1, LETM1, LIFR, LIG1, LIG4, LIMS1, LIN37, LIN54, LIN7B, LIN9, LMAN1, LMF2, LMLN, LMNA, LNX2, LONP1, LOXHD1, LPCAT1, LPIN3, LRBA, LRP4, LRP5, LRRC40, LRRC45, LRRC47, LRRC4B, LRRC59, LRRCC1, LRRFIP2, LRRK2, LRWD1, LSG1, LSM1, LSM14A, LTA4H, LTN1, LUC7L, LUC7L3, LYPLA1, LYRM2, LZIC, LZTFL1, MACF1, MACO1, MADD, MAEA, MAGOHB, MAN2A1, MAN2B1, MAN2C1, MANF, MAP1LC3C, MAP2K4, MAP2K6, MAP3K11, MAP3K2, MAP3K3, MAP3K4, MAP3K5, MAP3K7, MAP4K3, MAP4K5, MAPK10, MAPK11, MAPK13, MAPK3, MAPK8IP3, MAPKBP1, MAPRE1, MARCHF5, MARK2, MARK3, MAT1A, MAT2A, MAX, MBD3, MBLAC1, MBOAT2, MCAT, MCCC2, MCEE, MCFD2, MCM5, MCU, MDH1, MDH2, MDN1, ME1, ME3, MEAF6, MECOM, MED11, MED19, MED21, MED23, MED7, MEF2A, MEIS2, METAP2, METTL14, METTL17, METTL25, METTL3, METTL6, MFAP1, MFN1, MFN2, MGAT5, MGST3, MIB1, MICOS10, MIEN1, MIF, MIMS1, MIPEP, MLEC, MLX, MMGT1, MMUT, MNAT1, MNS1, MOB3A, MOCS2, MOGAT2, MORC2, MORF4L1, MORN3, MOV10L1, MPC2, MPDZ, MPP2, MPPED1, MRAS, MRC1, MRC2, MROH1, MRPL12, MRPL16, MRPL17, MRPL22, MRPL23, MRPL45, MRPL46, MRPL47, MRPL58, MRPS16, MRPS18C, MRPS25, MRPS35, MRPS5, MRPS6, MRPS9, MRTO4, MSH4, MSI1, MSI2, MSN, MT-CO1, MT-CO2, MT-ND2, MT-ND4, MT-ND5, MTA3, MTAP, MTCH2, MTERF3, MTHFD1, MTOR, MTRFR, MTSS2, MVP, MYCBP, MYCBP2, MYEF2, MYG1, MYH11, MYL1, MYL12B, MYL6B, MYL9, MYO15A, MYO1D, MYO1E, MYO5B, MYO6, MYO7A, MYOF, NAA15, NAA20, NAA38, NAA40, NACA, NAE1, NALCN, NAP1L1, NAPEPLD, NARS1, NAV2, NBAS, NCAPD2, NCAPH, NCBP1, NCK2, NCLN, NCOA5, NCOR1, NCSTN, NDE1, NDRG1, NDUFA10, NDUFA12, NDUFA13, NDUFA2, NDUFA6, NDUFA8, NDUFA9, NDUFAB1, NDUFAF3, NDUFB5, NDUFB8, NDUFB9, NDUFS1, NDUFS4, NDUFS5, NDUFV1, NDUFV2, NECAP1, NEDD8, NEK1, NEK7, NEK8, NEMF, NEO1, NEURL1B, NF1, NFAT5, NFIX, NFX1, NIM1K, NIPBL, NIPSNAP1, NISCH, NKAP, NKX2-4, NLGN4X, NME1, NME2, NME8, NNT, NOAZFP, NOL10, NOMO2, NOP10, NOP2, NOP56, NOSIP, NOSTRIN, NOTCH2, NPC2, NPEPPS, NPHP1, NPR1, NPR2, NPTN, NRBP2, NRXN1, NSA2, NSD1, NSD2, NSF, NTMT1, NUB1, NUBP1, NUBP2, NUCB1, NUCLEOLIN, NUDC, NUDCD1, NUDCD2, NUDCD3, NUDT18, NUDT8, NUDT9, NUP160, NUP205, NUP210, NUP50, NUP58, NUTF2, NVL, NWD2, NXF2, OAT, ODAD2, ODAD3, ODAD4, ODC1, OGDHL, OGFOD1, OGFR, OGT, OLA1, OMA1, ONECUT1, OPLAH, ORAI2, OSBP2, OSBPL2, OSBPL9, OSGEP, OSGEPL1, OSTF1, OSTM1, OTOF, OTUB1, OTUD5, OTUD6A, OXA1L, OXCT1, OXR1, P2RX4, P4HB, PA2G4, PABPC4, PACRG, PACS1, PAFAH1B1, PAICS, PAK1, PAK1IP1, PAK3, PAM, PAM16, PAN3, PANK4, PAPOLG, PAPSS2, PARP2, PARP3, PARVB, PBRM1, PBX3, PC, PCCA, PCCB, PCDH1, PCDH11X, PCDH11Y, PCDH9, PCDHB10, PCDHGA10, PCGF3, PCK1, PCK2, PCNA, PCNX1, PCSK1, PCSK2, PCSK5, PDCD10, PDCD11, PDCD4, PDCD6, PDE2A, PDE4D, PDE8A, PDHB, PDHX, PDIA3, PDIA4, PDIA5, PDLIM7, PDPK1, PDS5B, PDZRN4, PELI2, PELO, PEPD, PFDN2, PFDN4, PFDN5, PFDN6, PGAM5, PGBD3, PGD, PGGHG, PGK1, PGLYRP2, PGM1, PGM2, PGRMC2, PHACTR4, PHB1, PHF10, PHF5A, PHF7, PHKB, PHKG1, PHTF2, PI16, PI4KA, PICK1, PIEZO2, PIGK, PIGP, PIGS, PIGT, PIK3C3, PIK3R1, PIM1, PIP4P2, PITPNA, PITRM1, PIWIL1, PKD1L2, PKD2, PKD2L1, PKM, PKN2, PLA2G15, PLAA, PLAC8, PLAC8L1, PLBD2, PLCB4, PLCE1, PLCG1, PLCXD3, PLD3, PLD6, PLEKHF2, PLEKHM3, PLK1, PLOD1, PLPBP, PLPP1, PLXNA1, PLXNB1, PLXNB2, PMM2, PMPCB, PNKP, PNN, PNP, PNPLA7, POGK, POLA1, POLG, POLH, POLR2A, POLR2B, POLR2F, POLR2H, POLR2K, POLRMT, POR, PORCN, PPEF1, PPFIA2, PPFIBP1, PPIA, PPIB, PPIG, PPIH, PPIL4, PPM1A, PPME1, PPP1CA, PPP1R12B, PPP2CA, PPP2R1A, PPP2R2A, PPP3R1, PPP4C, PPP4R2, PPP4R3A, PPP6C, PPP6R3, PPT1, PRC1, PRDX2, PRDX3, PRDX5, PRELID3B, PRKAA2, PRKACA, PRKAG1, PRKAR1B, PRKAR2A, PRKAR2B, PRKCA, PRKCE, PRKCI, PRKCSH, PRKDC, PRMT1, PRMT3, PRMT8, PRP4K, PRPF19, PRPF31, PRPF38A, PRPF38B, PRPF6, PRPF8, PRPS1, PRPSAP2, PRSS12, PRXL2B, PSAP, PSD3, PSENEN, PSMA1, PSMA2, PSMA4, PSMA7, PSMB1, PSMB3, PSMB4, PSMB5, PSMB7, PSMC2, PSMC3, PSMC4, PSMC5, PSMD1, PSMD12, PSMD13, PSMD14, PSMD2, PSMD3, PSMD4, PSMD7, PSMD8, PSME3, PSME4, PTBP1, PTK2, PTK7, PTP4A3, PTPN11, PTPN2, PTPN23, PTPN4, PTPRJ, PTPRN2, PTPRS, PTRH2, PUM2, PURA, PUS1, PWWP2B, PYGM, QDPR, QPRT, RAB11A, RAB11FIP3, RAB1A, RAB24, RAB28, RAB2A, RAB39B, RAB3C, RAB4A, RAB5A, RAB5IF, RAB7A, RAB8A, RAB8B, RABGAP1L, RABGGTA, RABGGTB, RAC1, RAC2, RACK1, RAD21, RAD23A, RAD50, RAD54L2, RAE1, RAF1, RALA, RALGAPA1, RAN, RANBP10, RAP1B, RARS1, RARS2, RASEF, RASGRF1, RASSF5, RASSF8, RBBP5, RBBP6, RBBP7, RBCK1, RBL2, RBM10, RBM18, RBM22, RBM25, RBM39, RBM4, RBM8A, RBPMS, RBSN, RBX1, RCBTB2, RCC1, RCN1, RCN2, RECQL, RECQL5, REEP6, RER1, RERE, REV1, RFC3, RFT1, RGS3, RGS5, RHBG, RHOA, RIBC2, RIC1, RIGI, RIIAD1, RILPL1, RIMS2, RIOK2, RIPOR2, RMDN1, RMND1, RNASEH1, RNF123, RNF14, RNF217, RNF31, RNF34, RNF40, RPGRIP1L, RPIA, RPL11, RPL12, RPL13, RPL13A, RPL17, RPL18, RPL18A, RPL19, RPL21, RPL22, RPL23, RPL23A, RPL24, RPL26, RPL27, RPL27A, RPL28, RPL29, RPL3, RPL30, RPL31, RPL32, RPL35A, RPL36, RPL36A, RPL37A, RPL38, RPL39, RPL5, RPL6, RPL7, RPL7A, RPL8, RPL9, RPLP0, RPLP1, RPLP2, RPN1, RPN2, RPS10, RPS11, RPS12, RPS13, RPS14, RPS15, RPS15A, RPS16, RPS17, RPS19, RPS2, RPS20, RPS21, RPS23, RPS25, RPS28, RPS3, RPS3A, RPS4Y1, RPS5, RPS6KB1, RPS6KB2, RPS7, RPS8, RPS9, RPSA, RPUSD2, RRM1, RRP1B, RRS1, RSBN1L, RSL24D1, RSPH1, RSPH14, RSPH3, RSPH4A, RSPH6A, RSPH9, RSRC2, RSU1, RTF1, RTF2, RTN1, RTRAF, RUNDC1, RUNDC3B, RUNX1, RUSF1, RUVBL1, RUVBL2, RXRA, RYK, RYR2, SAAL1, SAP18, SAR1A, SARAF, SARDH, SARNP, SART1, SART3, SAXO2, SBF2, SCAI, SCAMP1, SCAP, SCAPER, SCCPDH, SCFD1, SCGN, SCLT1, SCO1, SCX, SDAD1, SDCBP, SDF2, SDHA, SDHB, SDHC, SDHD, SDR16C5, SDSL, SEC11C, SEC13, SEC23A, SEC24C, SEC31A, SEC61B, SEC61G, SEC62, SEL1L, SEL1L3, SELENOF, SELENOM, SELENOO, SELENOT, SELENOW, SEMA5B, SENP7, SEPHS1, SEPTIN11, SEPTIN4, SEPTIN5, SEPTIN7, SERP2, SET, SETD2, SETMAR, SF1, SF3A1, SF3A2, SF3A3, SF3B1, SF3B2, SF3B3, SF3B4, SF3B5, SF3B6, SFSWAP, SGSM1, SGSM3, SGTB, SH3BP5L, SH3GL3, SH3GLB1, SH3KBP1, SHANK2, SHANK3, SIDT1, SIL1, SIN3A, SKI, SKP1, SLC12A5, SLC12A9, SLC13A3, SLC15A2, SLC17A5, SLC1A1, SLC24A5, SLC25A10, SLC25A12, SLC25A24, SLC25A30, SLC25A32, SLC25A44, SLC27A1, SLC28A3, SLC2A3, SLC30A2, SLC30A6, SLC30A9, SLC35B1, SLC35E1, SLC38A11, SLC38A7, SLC38A9, SLC39A1, SLC39A13, SLC39A7, SLC40A1, SLC44A2, SLC46A3, SLC47A2, SLC4A10, SLC60A1, SLC6A3, SLC6A5, SLC7A1, SLC7A11, SLC8B1, SLC9A2, SLC9B2, SLMAP, SLU7, SMAD3, SMARCA1, SMARCA4, SMARCA5, SMARCB1, SMARCC2, SMARCD1, SMC1A, SMC3, SMC4, SMG5, SMG6, SMIM14, SMYD1, SMYD5, SNAP25, SND1, SNRK, SNRNP200, SNRNP27, SNRNP70, SNRPB, SNRPC, SNRPD2, SNRPD3, SNRPE, SNRPF, SNRPG, SNTB1, SNW1, SNX12, SNX2, SNX25, SNX27, SNX32, SNX4, SOAT1, SOD2, SORD, SORT1, SOX2, SPAG1, SPAG17, SPAST, SPATA18, SPCS1, SPCS2, SPCS3, SPECC1L, SPEF2, SPEN, SPG7, SPHK1, SPINT3, SPNS1, SPON1, SPTAN1, SPTBN1, SPTLC1, SQSTM1, SRC, SRCAP, SRGAP1, SRGAP3, SRP19, SRP54, SRP68, SRP72, SRP9, SRPK3, SRPRA, SRPRB, SRRT, SRSF1, SRSF10, SRSF4, SRSF6, SSB, SSH1, SSR1, SSR2, SSR3, SSRP1, ST13, ST7, STAM2, STARD3, STEEP1, STIM1, STIP1, STK10, STK25, STK3, STK36, STK38L, STK4, STOM, STOML3, STRIP1, STRN, STT3A, STUM, STX5, STXBP1, STXBP2, STXBP5, SUCLA2, SUCLG1, SUCLG2, SUCO, SUGCT, SUGP1, SUGT1, SUPT16H, SUPT5H, SUPT6H, SURF1, SURF4, SUZ12, SVIL, SVOP, SYAP1, SYK, SYMPK, SYN2, SYNGR1, SYNGR2, SYP, SYT1, SYT11, SYT14, SYVN1, TAB1, TACO1, TADA3, TAF1, TAF13, TAF2, TAGLN3, TAOK1, TAOK2, TARDBP, TBC1D13, TBC1D15, TBC1D30, TBC1D31, TBC1D9B, TBCA, TBCB, TBL1XR1, TBPL1, TCEA2, TCF25, TCF4, TCHP, TCP1, TDRD3, TDRD5, TDRD9, TDRKH, TECPR1, TECR, TEKT1, TEKT2, TEKT3, TEKT4, TENM2, TENT4A, TENT5C, TENT5D, TEP1, TEX2, TEX261, TEX9, TFIP11, TFPI2, TGFBI, TGFBRAP1, TH, THADA, THOC1, THOC2, THOC3, THOP1, TIA1, TIGD1, TIGD6, TIGD7, TIMCC, TIMM10, TIMM13, TIMM50, TIMM8A, TIMM8B, TKT, TLCD5, TLE3, TLL2, TLN1, TLN2, TM2D1, TM9SF1, TM9SF3, TM9SF4, TMA16, TMBIM1, TMBIM4, TMCO1, TMED10, TMED2, TMED4, TMED7, TMEM115, TMEM129, TMEM131, TMEM143, TMEM147, TMEM14C, TMEM167A, TMEM184C, TMEM222, TMEM258, TMEM33, TMEM38B, TMEM39A, TMEM50B, TMEM87B, TMEM8B, TMF1, TMPRSS2, TMPRSS9, TMUB2, TMX3, TNFAIP8, TNIK, TNPO1, TOB2, TOGARAM1, TOMM20, TOMM40, TOMM70, TOP1, TOP2A, TP63, TPCN2, TPD52L2, TPGS1, TPI1, TPK1, TPM1, TPM3, TPR, TPRG1, TPT1, TPTE2, TRA2A, TRA2B, TRAF2, TRAF3, TRAF4, TRAF5, TRAF6, TRAF7, TRAM1, TRAP1, TRAPPC11, TRHDE, TRIM33, TRIO, TRIP11, TRIP12, TRMT1L, TRMU, TRPA1, TRPC6, TRPM2, TRPM3, TRPT1, TSFM, TSG101, TSGA10, TSLIG1, TSNAXIP1, TSPAN11, TSPAN17, TSPAN3, TSPAN9, TSPOAP1, TSTD1, TTBK1, TTC17, TTC36, TTC38, TTC5, TTI1, TTN, TUBA1A, TUBA1C, TUBB4B, TUFM, TUSC3, TUT7, TXLNA, TXN, TXN2, TXNDC11, TXNDC15, TXNDC17, TXNDC9, TXNL1, TXNRD1, TXNRD2, TYMP, U2AF1, U2AF2, U2SURP, UBA1, UBA52, UBA6, UBAC1, UBB, UBE2B, UBE2D2, UBE2G1, UBE2G2, UBE2I, UBE2J1, UBE2L3, UBE2M, UBE2N, UBE2S, UBE2V1, UBE2Z, UBE4A, UBL4A, UBL5, UBQLN1, UBR2, UBR3, UBR4, UBR5, UBTD2, UBXN4, UCHL3, UCHL5, UCKL1, UFC1, UFL1, UFSP2, UMPS, UNC13B, UNC50, UNC5A, UNC5B, UNC80, UNG, UPB1, UPF1, UPF2, UPF3B, UQCC1, UQCRC1, UQCRFS1, UQCRQ, URM1, UROC1, UROD, USP14, USP2, USP32, USP34, USP48, USP5, USP6NL, USP7, UTP14A, UTP20, VAMP3, VAPA, VAV2, VBP1, VCL, VCP, VDAC1, VDAC2, VMP1, VPS11, VPS13B, VPS13C, VPS13D, VPS16, VPS18, VPS26B, VPS28, VPS29, VPS35, VPS41, VPS45, VPS4A, VPS51, VPS52, VWA3A, VWA3B, VWA5A, WAPL, WARS1, WASF2, WASHC3, WASHC5, WASL, WDFY3, WDR1, WDR24, WDR37, WDR46, WDR47, WDR49, WDR5, WDR70, WDR81, WDR82, WDR83OS, WDR86, WDTC1, WNK1, WSB1, WTIP, WWOX, XBP1, XIRP2, XPA, XRCC5, XRN1, XRN2, YBX2, YBX3, YIF1B, YIPF1, YIPF3, YME1L1, YPEL5, YTHDC1, YTHDF2, YWHAE, YWHAZ, ZBED5, ZBED8, ZC2HC1A, ZC3H12C, ZC3H15, ZCWPW1, ZDHHC17, ZDHHC2, ZDHHC3, ZFAND5, ZFR, ZFYVE26, ZGPAT, ZMAT4, ZMPSTE24, ZMYM2, ZMYND11, ZNF207, ZNF226, ZNF317, ZNF333, ZNF346, ZNF878, ZNFX1, ZNRD2, ZNRF1, ZRANB1, ZRANB2, ZRSR2
